Paper: PMC13602164
Gene lists read by software from the paper's tables and supplementary files (Rummagene). Names were converted to human gene symbols, whatever the organism studied; row order is not kept.

Column: HUMU-2026-4537601-s002.xlsx-Table_S6-Unnamed_5
Genes (649): ABHD18, ACTL6A, ACTL6B, ACTMAP, ACTR10, ACTR5, ADAMTSL5, ADAT2, ADGRE1, AGBL4, AHCTF1, AIRIM, ALG12, ALG3, ALG6, ALG8, AOX1, AP1M1, AP1M2, AP2A1, AP2A2, AP4E1, AP4M1, ARAF, ARL16, ARL2, ARMC9, ARMH1, ARPC5, ARPC5L, ARRB1, ASCC2, ATG3, ATG9A, ATG9B, ATP6V1A, ATXN10, BABAM1, BAZ1B, BCAR1, BIVM, BLTP2, BRAF, BRCC3, BRF1, BRMS1, BRMS1L, BTAF1, C14orf39, C14orf93, C17orf75, C18orf63, C2CD3, C5orf34, CACNA1A, CACNA1B, CACNA1C, CACNA1D, CACNA1E, CACNA1F, CACNA1G, CACNA1H, CACNA1I, CACNA1S, CACNA2D1, CACNA2D2, CACNA2D3, CACNA2D4, CAD, CAMKMT, CAPN1, CAPN11, CAPN13, CAPN14, CAPN2, CAPN3, CAPN8, CAPN9, CAPNS1, CATSPER1, CATSPER2, CATSPERT, CCDC134, CCDC28A, CCDC43, CCNK, CCNT1, CCNT2, CCT6A, CDC45, CDC50A, CDCA2, CDIN1, CDK5, CEP126, CEP164, CEP170, CEP170B, CEP41, CFAP44, CFAP46, CFAP69, CFAP74, CGRRF1, CHD1L, CHD3, CHD4, CHD5, CIAO2B, CIBAR1, CIBAR2, CIP2A, CLCN6, CLCN7, CNEP1R1, CNIH4, CNST, COA3, COG6, CPLANE2, CRAMP1, CRNKL1, CRTC1, CRTC2, CRTC3, CRYZL1, CSNK1G1, CTAG1A, CTAG1B, CTAG2, CTNNBL1, CUEDC1, CUL1, CUL2, CUL4A, CUL4B, CXCL9, CYBA, DAP3, DBF4B, DCAF1, DCAF4, DCP2, DCTN3, DCTN6, DDB1, DDX18, DDX54, DERL1, DERL2, DERL3, DIAPH1, DIAPH2, DIAPH3, DMC1, DNA2, DNAAF9, DOCK1, DOCK2, DOCK3, DOCK4, DOCK5, DONSON, DRAM1, DRAM2, DRAP1, DRC3, DRG2, DYNC1LI1, DYNC1LI2, E2F1, E2F2, E2F3, E2F4, E2F5, E2F6, EDC4, EED, EFL1, EIF3I, EIF3K, EIF4G3, ELOF1, ELP3, EML1, EML2, EML3, EML4, ERCC5, ERICH6, ERICH6B, ESRP1, EXO1, EXOSC1, EXOSC2, EXOSC5, EXOSC9, FAM194C, FAM227A, FAM227B, FCHO1, FCHO2, FHIT, FIG4, FKBP3, FRA10AC1, GAK, GAR1, GARNL3, GATD3, GBE1, GBP1, GBP2, GBP3, GBP4, GBP5, GBP6, GBP7, GCA, GFUS, GMFB, GOLGA7, GOLGA7B, GOSR1, GPAA1, GPHRA, GPHRB, GPN1, GPN2, GPN3, GTF2H3, HAL, HARS1, HARS2, HDHD5, HECTD2, HFM1, HIP1, HIP1R, HMBS, HNRNPL, HNRNPLL, HNRNPM, HPS1, HSBP1, HSBP1L1, HTT, ICE1, IFT122, IFT74, IFT80, IFT88, IK, INO80D, INPP5B, INSIG1, INSIG2, INTS10, INTS4, INTS7, INTS8, IP6K1, IP6K2, IP6K3, IPO11, IPO4, IPO5, IPO9, KANSL2, KATNIP, KCMF1, KIAA1328, KIF6, KIFAP3, KPTN, KRTCAP2, LAGE3, LAMB4, LLGL1, LLGL2, LMBR1, LMBR1L, LRGUK, LRMDA, LSG1, LSM12, LSM5, LSM8, MAEA, MAGT1, MAJIN, MAPK1, MAPK10, MAPK11, MAPK12, MAPK13, MAPK14, MAPK3, MAPK8, MAPK9, MARCHF6, MATN1, MATN2, MATN3, MATN4, MAU2, MBTPS2, MCF2, MCMBP, MCTS1, MED14, MED23, MEI1, MIOS, MLST8, MLXIP, MLXIPL, MORC3, MORC4, MROH1, MSH3, MTBP, MTG1, MTHFR, MYCBP, MYEF2, MYH10, MYH11, MYH14, MYH9, MYO10, MYO18B, MYO1E, MYO1F, MYO7A, MYO7B, MYSM1, NAA15, NAA16, NAA20, NAA60, NAIP, NAPG, NAT10, NCBP1, NCBP2, NEDD1, NLK, NOL11, NOL8, NOP2, NR2C2AP, NUP107, NUP155, NUP160, NUP205, NUP210, NUP210L, OBSCN, OCA2, OCRL, ODR4, ORC2, ORC3, OXCT1, PALLD, PARN, PARP1, PAXIP1, PCNX1, PCNX2, PCNX3, PCTP, PCYT2, PDCD11, PDE6D, PDPK1, PEX16, PFDN5, PGM2L1, PHB2, PHYH, PIGB, PIGN, PIM2, PLCB1, PLCB2, PLCB3, PLCB4, PLCD1, PLCD3, PLCD4, PLCH1, PLCH2, PLCZ1, POLA2, POLE2, POLR1E, POLR2E, POLR2K, POLR3C, POLR3H, PPIL4, PPME1, PPP2R2A, PPP2R2B, PPP2R2C, PPP2R2D, PPP3CC, PPP5C, PPP6C, PRIM1, PROX1, PROX2, PSMA1, PSMC4, PSME3IP1, PTEN, PUS10, RAB41, RAB6A, RAB6B, RABGGTA, RABL2A, RABL2B, RAF1, RALGAPA1, RALGAPA2, RANBP17, RAPGEF1, RAPGEF3, RAPGEF4, RAPGEF5, RAPGEFL1, RASGRP1, RASGRP2, RASGRP3, RASGRP4, RCL1, RECQL5, RELCH, RFC5, RFX5, RHBDD2, RHBDD3, RINT1, RMC1, RMP64, RNF121, RNF123, RNF175, RNF220, RNPC3, RPF1, RPL4, RPP30, SACM1L, SBNO1, SBNO2, SCN10A, SCN11A, SCN1A, SCN2A, SCN3A, SCN4A, SCN5A, SCN7A, SCN8A, SCN9A, SELENOM, SETD1A, SETD1B, SFI1, SGIP1, SH3TC2, SLC12A4, SLC12A5, SLC12A6, SLC12A7, SLC12A9, SLC25A14, SLC25A30, SLC30A5, SLC35B4, SLC35E3, SLC44A2, SLC44A4, SLC44A5, SLC66A1, SLC66A3, SLC6A12, SLC8B1, SLC9A6, SLC9A7, SLC9A8, SLC9A9, SLF2, SMAP1, SMAP2, SMC3, SMPD4, SMS, SMYD2, SMYD3, SNRPE, SPAG16, SPAG17, SPC24, SPCS2, SPCS3, SPEG, SPG11, SPO11, SPTSSA, SRD5A3, SRI, SRP68, SRP72, SRPK1, SRPK2, SRPK3, SRSF10, SRSF12, SSR2, SSR3, SSU72, STK11, STX10, STX6, STX8, STXBP5, STXBP5L, SUDS3, TAF1C, TAF2, TAF7L, TAPT1, TBC1D32, TBCE, TBCK, TCEA1, TCEA2, TCEA3, TCP1, TCTN1, TCTN3, TEDC2, TEPSIN, TGS1, THOC2, TM2D1, TM9SF1, TMEM107, TMEM150A, TMEM150B, TMEM150C, TMEM161A, TMEM161B, TMEM181, TMEM231, TMEM258, TMEM33, TMEM41B, TMEM44, TMEM80, TMEM87A, TMEM87B, TNPO1, TNPO2, TOP6BL, TRAIP, TRAPPC10, TRAPPC2, TRAPPC2L, TRAPPC8, TRAPPC9, TRIT1, TSPAN13, TSPAN31, TSPY1, TSPY10, TSPY2, TSPY3, TSPY4, TSPY8, TSPY9, TSPYL2, TTC23, TTC23L, TUSC3, TXNRD2, UBA3, UBE2H, UBL5, UBR3, UBXN4, UFD1, UPF1, USO1, USP10, USP14, USP2, USP21, VAC14, VASH1, VASH2, VBP1, VEZT, VPS11, VPS16, VPS25, VPS35, VPS35L, VPS41, VPS52, WDFY1, WDFY2, WDR1, WDR11, WDR27, WDR41, WDR91, WLS, XDH, XPO4, XPO5, XPO7, XRCC5, YBX2, ZC3H4, ZC3H6, ZC3H8, ZC3HC1, ZCCHC8, ZDHHC1, ZDHHC11, ZDHHC11B, ZDHHC13, ZDHHC14, ZDHHC16, ZDHHC17, ZDHHC18, ZDHHC19, ZDHHC5, ZDHHC8, ZDHHC9, ZFC3H1, ZNF207, ZPR1

Column: HUMU-2026-4537601-s002.xlsx-Table_S7-Unnamed_5
Genes (163): ALG3, AP2A1, AP2A2, AP4E1, ARL16, ARPC5, ARPC5L, ATG9A, ATG9B, BRCC3, BRMS1L, C17orf75, CACNA1A, CACNA1B, CACNA1E, CACNA1G, CACNA1H, CACNA1I, CACNA2D3, CACNA2D4, CDK5, CEP170, CEP170B, CIAO2B, CIP2A, CRNKL1, CRTC1, CRTC2, CRTC3, CRYZL1, CTNNBL1, CUL4A, CXCL9, DCP2, DDB1, DIAPH1, DIAPH2, DIAPH3, DNA2, DRC3, E2F1, E2F2, E2F3, E2F4, E2F5, E2F6, FAM227A, FAM227B, FCHO1, FCHO2, GATD3, GBE1, GMFB, GPAA1, HIP1, HNRNPL, HPS1, HSBP1, HSBP1L1, ICE1, IFT80, IPO11, IPO5, IPO9, KIAA1328, KIFAP3, LRMDA, LSG1, MATN1, MATN2, MATN3, MATN4, MCMBP, MED23, MIOS, MORC3, MORC4, MTG1, MYO7B, NAA60, NOL8, NOP2, NR2C2AP, PAXIP1, PHB2, PLCD3, PLCH1, PLCZ1, POLE2, PPME1, PRIM1, PROX1, PSME3IP1, RANBP17, RAPGEF1, RAPGEF3, RAPGEF4, RAPGEF5, RASGRP1, RASGRP2, RASGRP3, RECQL5, RNF123, SCN11A, SCN1A, SCN2A, SCN3A, SCN4A, SCN5A, SCN7A, SCN8A, SCN9A, SETD1A, SETD1B, SGIP1, SLC9A6, SLC9A7, SLC9A8, SLC9A9, SMS, SMYD2, SPAG17, SPC24, SPCS2, SPCS3, SRSF10, STK11, STX10, STX6, SUDS3, TCEA1, TCEA2, TCEA3, TGS1, THOC2, TM2D1, TMEM181, TMEM231, TMEM87A, TMEM87B, TOP6BL, TRAPPC2, TRAPPC9, TRIT1, TTC23L, VEZT, VPS11, VPS52, WDR1, WDR11, WDR91, XPO4, XPO5, XPO7, ZC3H4, ZC3H6, ZC3H8, ZC3HC1, ZDHHC13, ZDHHC14, ZDHHC17, ZDHHC18, ZDHHC9

Column: HUMU-2026-4537601-s002.xlsx-Table_S8-Unnamed_5
Genes (476): ACTL6A, ACTL6B, ACTMAP, ACTR5, ADAMTSL5, ADGRE1, AGBL4, AHCTF1, AIRIM, ALG12, ALG8, AOX1, AP1M1, AP1M2, AP4M1, ARL2, ARMC9, ARMH1, ARRB1, ASCC2, ATG3, ATP6V1A, ATXN10, BABAM1, BAZ1B, BCAR1, BIVM, BLTP2, BRAF, BRF1, BRMS1, BTAF1, C14orf39, C14orf93, C2CD3, C5orf34, CACNA1A, CACNA1B, CACNA1C, CACNA1D, CACNA1E, CACNA1F, CACNA1S, CACNA2D1, CACNA2D2, CAD, CAMKMT, CAPN1, CAPN11, CAPN13, CAPN14, CAPN2, CAPN3, CAPN8, CAPN9, CAPNS1, CATSPER1, CATSPER2, CATSPERT, CCDC134, CCDC28A, CCNK, CCNT1, CCNT2, CCT6A, CDC45, CDC50A, CDCA2, CDIN1, CEP126, CEP164, CEP41, CFAP44, CFAP46, CFAP69, CFAP74, CGRRF1, CHD1L, CHD3, CHD4, CHD5, CIBAR1, CIBAR2, CLCN6, CLCN7, CNEP1R1, CNIH4, CNST, COA3, COG6, CPLANE2, CRAMP1, CSNK1G1, CTAG1A, CTAG1B, CTAG2, CUEDC1, CUL1, CUL2, CXCL9, CYBA, DAP3, DBF4B, DCAF1, DCAF4, DCTN3, DCTN6, DDX18, DDX54, DERL1, DERL2, DERL3, DMC1, DNAAF9, DOCK1, DOCK2, DOCK3, DOCK4, DOCK5, DONSON, DRAM1, DRAM2, DRAP1, DRG2, DYNC1LI1, DYNC1LI2, EDC4, EED, EFL1, EIF3I, EIF3K, EIF4G3, ELOF1, ELP3, EML1, EML2, EML3, EML4, ERCC5, ERICH6, ERICH6B, ESRP1, EXO1, EXOSC1, EXOSC2, EXOSC5, EXOSC9, FAM194C, FAM227A, FHIT, FIG4, FKBP3, FRA10AC1, GAK, GAR1, GARNL3, GBP1, GBP2, GBP3, GBP4, GBP5, GBP6, GBP7, GCA, GFUS, GOLGA7, GOLGA7B, GOSR1, GPHRA, GPHRB, GPN1, GPN2, GPN3, GTF2H3, HAL, HARS1, HARS2, HDHD5, HECTD2, HFM1, HIP1R, HMBS, HNRNPM, HTT, IFT122, IFT74, IFT88, INO80D, INPP5B, INSIG1, INSIG2, INTS10, INTS4, INTS7, INTS8, IP6K1, IP6K2, IP6K3, IPO4, KANSL2, KATNIP, KIAA1328, KIF6, KIFAP3, KPTN, KRTCAP2, LAGE3, LAMB4, LLGL1, LLGL2, LMBR1, LMBR1L, LRGUK, LSM12, LSM5, LSM8, MAEA, MAGT1, MAJIN, MAPK1, MAPK10, MAPK11, MAPK12, MAPK13, MAPK14, MAPK3, MAPK8, MAPK9, MARCHF6, MAU2, MBTPS2, MCF2, MCTS1, MED14, MEI1, MLST8, MLXIP, MLXIPL, MORC3, MORC4, MROH1, MTBP, MTHFR, MYCBP, MYEF2, MYH10, MYH11, MYH14, MYH9, MYO10, MYO18B, MYO1E, MYO1F, MYSM1, NAA15, NAA16, NAA20, NAIP, NAPG, NAT10, NCBP1, NCBP2, NEDD1, NLK, NOL11, NUP107, NUP155, NUP160, NUP205, NUP210L, OBSCN, OCA2, OCRL, ODR4, ORC2, ORC3, OXCT1, PALLD, PARN, PARP1, PAXIP1, PCNX1, PCNX2, PCNX3, PCTP, PCYT2, PDCD11, PDE6D, PDPK1, PEX16, PFDN5, PGM2L1, PHYH, PIGN, PIM2, PLCB1, PLCB2, PLCB3, PLCB4, PLCD1, POLA2, POLR1E, POLR2E, POLR2K, POLR3C, POLR3H, PPIL4, PPP2R2A, PPP2R2B, PPP2R2C, PPP2R2D, PPP3CC, PPP5C, PPP6C, PSMA1, PSMC4, PTEN, PUS10, RAB41, RAB6A, RAB6B, RABGGTA, RABL2A, RABL2B, RAF1, RALGAPA1, RALGAPA2, RANBP17, RCL1, RELCH, RFC5, RFX5, RHBDD2, RHBDD3, RINT1, RMP64, RNF121, RNF123, RNF175, RNF220, RNPC3, RPF1, RPL4, RPP30, SACM1L, SBNO1, SBNO2, SELENOM, SFI1, SH3TC2, SLC12A4, SLC12A5, SLC12A6, SLC12A7, SLC12A9, SLC25A14, SLC25A30, SLC30A5, SLC35B4, SLC35E3, SLC44A2, SLC44A5, SLC66A1, SLC66A3, SLC6A12, SLC8B1, SLC9A6, SLC9A7, SLC9A9, SLF2, SMAP1, SMAP2, SMPD4, SMS, SMYD3, SNRPE, SPAG16, SPC24, SPEG, SPG11, SPO11, SPTSSA, SRD5A3, SRI, SRP68, SRP72, SRPK1, SRPK2, SRPK3, SSR2, SSR3, SSU72, STX8, STXBP5, STXBP5L, TAF1C, TAF2, TAF7L, TAPT1, TBCE, TBCK, TCP1, TEDC2, TEPSIN, THOC2, TM9SF1, TMEM107, TMEM150A, TMEM150B, TMEM150C, TMEM161A, TMEM161B, TMEM258, TMEM33, TMEM41B, TMEM44, TMEM80, TNPO1, TNPO2, TRAIP, TRAPPC10, TRAPPC2L, TRAPPC8, TSPAN13, TSPAN31, TSPY1, TSPY10, TSPY2, TSPY3, TSPY4, TSPY8, TSPY9, TSPYL2, TTC23, TUSC3, TXNRD2, UBA3, UBE2H, UBL5, UBXN4, UFD1, UPF1, USO1, USP10, USP14, USP2, VAC14, VASH1, VASH2, VBP1, VPS16, VPS25, VPS35, VPS35L, VPS41, VPS52, WDFY1, WDFY2, WDR27, WDR41, WLS, XDH, XPO7, XRCC5, YBX2, ZCCHC8, ZDHHC1, ZDHHC11, ZDHHC11B, ZDHHC16, ZDHHC19, ZDHHC5, ZDHHC8, ZFC3H1, ZNF207, ZPR1

Column: HUMU-2026-4537601-s002.xlsx-Table_S9-Unnamed_4; HUMU-2026-4537601-s002.xlsx-Table_S9-Unnamed_23
Genes (159): ALG3, AP2A1, AP2A2, AP4E1, ARL16, ARPC5, ARPC5L, ATG9A, ATG9B, BRCC3, BRMS1L, C17orf75, CACNA1A, CACNA1B, CACNA1E, CACNA1G, CACNA1H, CACNA1I, CACNA2D3, CACNA2D4, CDK5, CEP170, CEP170B, CIAO2B, CIP2A, CRNKL1, CRTC1, CRTC2, CRTC3, CTNNBL1, CUL4A, DCP2, DDB1, DIAPH1, DIAPH2, DIAPH3, DNA2, DRC3, E2F1, E2F2, E2F3, E2F4, E2F5, E2F6, FAM227A, FAM227B, FCHO1, FCHO2, GATD3, GBE1, GMFB, GPAA1, HIP1, HNRNPL, HPS1, HSBP1, HSBP1L1, ICE1, IFT80, IPO11, IPO9, KIAA1328, KIFAP3, LRMDA, LSG1, MATN1, MATN2, MATN3, MATN4, MCMBP, MED23, MIOS, MORC3, MORC4, MTG1, MYO7B, NAA60, NOL8, NOP2, NR2C2AP, PAXIP1, PHB2, PLCD3, PLCH1, PLCZ1, POLE2, PPME1, PRIM1, PROX1, PSME3IP1, RANBP17, RAPGEF1, RAPGEF3, RAPGEF4, RAPGEF5, RASGRP1, RASGRP2, RASGRP3, RECQL5, RNF123, SCN11A, SCN1A, SCN2A, SCN3A, SCN4A, SCN5A, SCN7A, SCN8A, SCN9A, SETD1A, SETD1B, SGIP1, SLC9A6, SLC9A7, SLC9A8, SLC9A9, SMS, SMYD2, SPAG17, SPC24, SPCS2, SPCS3, SRSF10, STK11, STX10, STX6, SUDS3, TCEA1, TCEA2, TCEA3, TGS1, THOC2, TM2D1, TMEM181, TMEM87A, TMEM87B, TOP6BL, TRAPPC2, TRAPPC9, TRIT1, TTC23L, VEZT, VPS11, VPS52, WDR1, WDR11, WDR91, XPO4, XPO5, XPO7, ZC3H4, ZC3H6, ZC3H8, ZC3HC1, ZDHHC13, ZDHHC14, ZDHHC17, ZDHHC18, ZDHHC9

Column: HUMU-2026-4537601-s002.xlsx-Table_S10-Unnamed_4
Genes (468): ACTL6A, ACTL6B, ACTMAP, ACTR5, ADAMTSL5, ADGRE1, AGBL4, AHCTF1, AIRIM, ALG12, ALG8, ANGPTL5, AOX1, AP1M1, AP1M2, AP4M1, ARMC9, ARMH1, ARRB1, ASCC2, ATG3, ATP6V1A, ATXN10, BABAM1, BAZ1B, BIVM-ERCC5, BLTP2, BRAF, BRF1, BRMS1, BTAF1, C14orf39, C14orf93, C5orf34, CACNA1A, CACNA1B, CACNA1C, CACNA1D, CACNA1E, CACNA1F, CACNA1S, CACNA2D1, CACNA2D2, CAD, CADPS2, CAMKMT, CAPN1, CAPN11, CAPN13, CAPN14, CAPN2, CAPN3, CAPN8, CAPN9, CAPNS1, CATSPER1, CATSPER2, CATSPERT, CCDC134, CCDC28A, CCNK, CCNT1, CCNT2, CCT6A, CDC42EP3, CDC45, CDC50A, CDCA2, CDIN1, CEP164, CEP41, CFAP44, CFAP46, CFAP69, CFAP74, CGRRF1, CHD1L, CHD3, CHD4, CHD5, CHN2, CIBAR1, CIBAR2, CLCN6, CLCN7, CNEP1R1, CNIH4, CNST, COA3, COG6, CPLANE2, CRAMP1, CSNK1G1, CTAG1A, CTAG1B, CTAG2, CUEDC1, CUL1, CUL2, CYBA, DAP3, DBF4B, DCAF1, DCAF4, DCTN3, DCTN6, DDX18, DDX54, DERL1, DERL2, DERL3, DMC1, DNAAF9, DOCK1, DOCK2, DOCK3, DOCK4, DOCK5, DONSON, DRAM1, DRAM2, DRAP1, DRG2, DYNC1LI1, DYNC1LI2, EDC4, EED, EIF3I, EIF3K, ELOF1, ELP3, EML1, EML2, EML3, EML4, ERICH6, ERICH6B, ESRP1, EXO1, EXOSC1, EXOSC2, EXOSC9, FAM194C, FAM216A, FAM227A, FHIT, FIG4, FKBP3, FRA10AC1, GAK, GAR1, GARNL3, GBP1, GBP2, GBP3, GBP4, GBP5, GBP6, GBP7, GCA, GFUS, GOLGA7, GOLGA7B, GOSR1, GPHRA, GPHRB, GPN1, GPN2, GTF2H3, HAL, HARS1, HARS2, HDHD5, HECTD2, HFM1, HIP1R, HMBS, HNRNPM, HTT, IFT122, IFT74, IFT88, INO80D, INPP5B, INSIG1, INSIG2, INTS10, INTS4, INTS7, INTS8, IP6K1, IP6K2, IP6K3, IPO4, KANSL2, KATNIP, KIAA1328, KIF6, KIFAP3, KPTN, KRTCAP2, LAGE3, LAMB4, LLGL1, LLGL2, LMBR1, LMBR1L, LRGUK, LSM12, LSM5, LSM8, MAEA, MAGT1, MAJIN, MAPK1, MAPK10, MAPK11, MAPK12, MAPK13, MAPK14, MAPK3, MAPK8, MAPK9, MARCHF6, MAU2, MBTPS2, MCF2, MCTS1, MED13L, MED14, MEI1, MLST8, MLXIP, MLXIPL, MORC3, MORC4, MROH1, MTBP, MYCBP, MYEF2, MYH10, MYH11, MYH14, MYH9, MYO10, MYO18B, MYO1E, MYO1F, MYO9A, MYSM1, NAA15, NAA16, NAA20, NAPG, NAT10, NCBP1, NCBP2, NEDD1, NLK, NOL11, NUP107, NUP155, NUP160, NUP205, NUP210L, OBSCN, OCA2, OCRL, ODR4, ORC2, ORC3, OXCT1, PALLD, PARN, PARP1, PAXIP1, PCNX1, PCNX2, PCNX3, PCTP, PCYT2, PDCD11, PDE6D, PDPK1, PEX16, PFDN5, PGM2L1, PHYH, PIGN, PIM2, PLCB1, PLCB2, PLCB3, PLCB4, PLCD1, POLA2, POLR1E, POLR2E, POLR2K, POLR3C, POLR3H, PPIL4, PPP2R2A, PPP2R2B, PPP2R2C, PPP2R2D, PPP3CC, PPP5C, PPP6C, PSMA1, PSMC4, PTEN, PUS10, RAB41, RAB6A, RAB6B, RABGGTA, RABL2A, RABL2B, RAF1, RALGAPA1, RALGAPA2, RANBP17, RCL1, RELCH, RFC5, RFX5, RHBDD2, RHBDD3, RINT1, RMP64, RNF121, RNF123, RNF175, RNF220, RNPC3, RPF1, RPL4, RPP30, SACM1L, SBNO1, SBNO2, SELENOM, SFI1, SH3TC2, SLC12A4, SLC12A5, SLC12A6, SLC12A7, SLC12A9, SLC25A14, SLC25A30, SLC30A5, SLC35B4, SLC35E3, SLC44A2, SLC44A5, SLC66A1, SLC66A3, SLC6A12, SLC8B1, SLC9A6, SLC9A7, SLC9A9, SLF2, SMAP1, SMPD4, SMS, SMYD3, SNRPE, SPAG16, SPC24, SPEG, SPG11, SPO11, SPTSSA, SRD5A3, SRI, SRP68, SRP72, SRPK1, SRPK2, SRPK3, SSR2, SSR3, SSU72, STX8, STXBP5, STXBP5L, TAF1C, TAF2, TAF7L, TAPT1, TBCE, TBCK, TCP1, TEDC2, TEPSIN, THOC2, TMEM107, TMEM150A, TMEM150B, TMEM150C, TMEM161A, TMEM161B, TMEM258, TMEM33, TMEM41B, TMEM44, TMEM80, TNPO1, TNPO2, TRAIP, TRAPPC10, TRAPPC2L, TRAPPC8, TSPAN13, TSPAN31, TSPY1, TSPY10, TSPY3, TSPY4, TSPY8, TSPY9, TSPYL2, TTC23, TUSC3, TXNRD2, UBA3, UBE2H, UBL5, UBXN4, UFD1, UPF1, USO1, USP10, USP14, USP2, VAC14, VASH1, VASH2, VBP1, VPS16, VPS25, VPS35, VPS35L, VPS41, VPS52, WDFY1, WDFY2, WDR27, WDR41, WLS, XDH, XPO7, XRCC5, YBX2, ZCCHC8, ZDHHC1, ZDHHC11, ZDHHC11B, ZDHHC16, ZDHHC19, ZDHHC5, ZDHHC8, ZFC3H1, ZNF207, ZPR1

Column: HUMU-2026-4537601-s002.xlsx-Table_S10-Unnamed_23
Genes (468): ACTL6A, ACTL6B, ACTMAP, ACTR5, ADAMTSL5, ADGRE1, AGBL4, AHCTF1, AIRIM, ALG12, ALG8, AOX1, AP1M1, AP1M2, AP4M1, ARMC9, ARMH1, ARRB1, ASCC2, ATG3, ATP6V1A, ATXN10, BABAM1, BAZ1B, BIVM-ERCC5, BLTP2, BRAF, BRF1, BRMS1, BTAF1, C14orf39, C14orf93, C5orf34, CACNA1A, CACNA1B, CACNA1C, CACNA1D, CACNA1E, CACNA1F, CACNA1S, CACNA2D1, CACNA2D2, CAD, CADPS2, CAMKMT, CAPN1, CAPN11, CAPN13, CAPN14, CAPN2, CAPN3, CAPN8, CAPN9, CAPNS1, CATSPER1, CATSPER2, CATSPERT, CCDC134, CCDC28A, CCNK, CCNT1, CCNT2, CCT6A, CDC42EP3, CDC45, CDC50A, CDCA2, CDIN1, CEP126, CEP164, CEP41, CFAP44, CFAP46, CFAP69, CFAP74, CGRRF1, CHD1L, CHD3, CHD4, CHD5, CHN2, CIBAR1, CIBAR2, CLCN6, CLCN7, CNEP1R1, CNIH4, CNST, COA3, COG6, CPLANE2, CRAMP1, CRTAC1, CSNK1G1, CTAG1A, CTAG1B, CTAG2, CUEDC1, CUL1, CUL2, CYBA, DAP3, DBF4B, DCAF1, DCAF4, DCTN3, DCTN6, DDX18, DDX54, DERL1, DERL2, DERL3, DMC1, DNAAF9, DOCK1, DOCK2, DOCK3, DOCK4, DOCK5, DONSON, DRAM1, DRAM2, DRAP1, DRG2, DYNC1LI1, DYNC1LI2, EDC4, EED, EIF3I, EIF3K, ELOF1, ELP3, EML1, EML2, EML3, EML4, ERICH6, ERICH6B, ESRP1, EXO1, EXOSC1, EXOSC2, EXOSC9, FAM194C, FAM227A, FHIT, FIG4, FKBP3, FRA10AC1, GAK, GAR1, GARNL3, GBP1, GBP2, GBP3, GBP4, GBP5, GBP6, GBP7, GCA, GFUS, GOLGA7, GOSR1, GPHRA, GPHRB, GPN1, GPN2, GPN3, GTF2H3, HAL, HARS1, HARS2, HDHD5, HECTD2, HFM1, HIP1R, HMBS, HNRNPM, HTT, IFT122, IFT74, IFT88, INO80D, INPP5B, INSIG1, INSIG2, INTS10, INTS4, INTS7, INTS8, IP6K1, IP6K2, IP6K3, IPO4, KANSL2, KATNIP, KIAA1328, KIF6, KIFAP3, KPTN, KRTCAP2, LAGE3, LAMB4, LLGL1, LLGL2, LMBR1, LMBR1L, LRGUK, LSM12, LSM5, LSM8, MAEA, MAGT1, MAJIN, MAPK1, MAPK10, MAPK11, MAPK12, MAPK13, MAPK14, MAPK3, MAPK8, MAPK9, MARCHF6, MAU2, MBTPS2, MCF2, MCTS1, MED13L, MED14, MEI1, MLST8, MLXIP, MLXIPL, MORC3, MORC4, MROH1, MTBP, MYCBP, MYEF2, MYH10, MYH11, MYH14, MYH9, MYO10, MYO18B, MYO1E, MYO1F, MYO9A, MYSM1, NAA15, NAA16, NAA20, NAPG, NAT10, NCBP1, NCBP2, NEDD1, NLK, NOL11, NUP107, NUP155, NUP160, NUP205, NUP210L, OBSCN, OCA2, OCRL, ODR4, ORC2, ORC3, OXCT1, PALLD, PARN, PARP1, PAXIP1, PCNX1, PCNX2, PCNX3, PCTP, PCYT2, PDCD11, PDE6D, PDPK1, PEX16, PFDN5, PGM2L1, PHYH, PIGN, PIM2, PLCB1, PLCB2, PLCB3, PLCB4, PLCD1, POLA2, POLR1E, POLR2E, POLR2K, POLR3C, POLR3H, PPIL4, PPP2R2A, PPP2R2B, PPP2R2C, PPP2R2D, PPP3CC, PPP5C, PPP6C, PSMA1, PSMC4, PTEN, PUS10, RAB41, RAB6A, RAB6B, RABGGTA, RABL2A, RABL2B, RAF1, RALGAPA1, RALGAPA2, RANBP17, RCL1, RELCH, RFC5, RFX5, RHBDD2, RHBDD3, RINT1, RMP64, RNF121, RNF123, RNF175, RNF220, RNPC3, RPF1, RPL4, RPP30, SACM1L, SBNO1, SBNO2, SELENOM, SFI1, SH3TC2, SLC12A4, SLC12A5, SLC12A6, SLC12A7, SLC12A9, SLC25A14, SLC25A30, SLC30A5, SLC35B4, SLC35E3, SLC44A2, SLC44A5, SLC66A1, SLC66A3, SLC6A12, SLC8B1, SLC9A6, SLC9A7, SLC9A9, SLF2, SMAP1, SMPD4, SMS, SMYD3, SNRPE, SPAG16, SPC24, SPEG, SPG11, SPO11, SPTSSA, SRD5A3, SRI, SRP68, SRP72, SRPK1, SRPK2, SRPK3, SSR2, SSR3, SSU72, STX8, STXBP5, STXBP5L, TAF1C, TAF2, TAF7L, TAPT1, TBCE, TBCK, TCP1, TEDC2, TEPSIN, THOC2, TMEM107, TMEM150A, TMEM150B, TMEM150C, TMEM161A, TMEM161B, TMEM258, TMEM33, TMEM41B, TMEM44, TMEM80, TNPO1, TNPO2, TRAIP, TRAPPC10, TRAPPC2L, TRAPPC8, TSPAN13, TSPAN31, TSPY1, TSPY10, TSPY3, TSPY4, TSPY8, TSPY9, TSPYL2, TTC23, TUSC3, TXNRD2, UBA3, UBE2H, UBL5, UBXN4, UFD1, UPF1, USO1, USP10, USP14, USP2, VAC14, VASH1, VASH2, VBP1, VPS16, VPS25, VPS35, VPS35L, VPS41, VPS52, WDFY1, WDFY2, WDR27, WDR41, WLS, XDH, XPO7, XRCC5, YBX2, ZCCHC8, ZDHHC1, ZDHHC11, ZDHHC11B, ZDHHC16, ZDHHC19, ZDHHC5, ZDHHC8, ZFC3H1, ZNF207, ZPR1
